Paper: PMC8553113
Gene lists read by software from the paper's tables and supplementary files (Rummagene). Names were converted to human gene symbols, whatever the organism studied; row order is not kept.

Column: Table_1.xlsx-Table_1-Supplementary_Table_1_Expression_of_cytokines_chemokines_and_matrisome_in_the_epidermis_fibroblasts_and_macrophages
Caption: epidermis and macrophages were the primary responders in the Itgβ1 epidermal KO skin ( **Supplementary Table 1**)  Expression of cytokines, chemokines and matrisome in the epidermis, fibroblasts and macrophages. Fold changes observed in the NGS analysis for the cytokines and chemokines and matrisome transcripts in the Itgβ1 epidermal KO skin compartments: epidermis, fibroblasts and macrophages at E18.5  Click here for additional data file
Genes (46): ADAMTSL5, AEBP1, ANXA1, ANXA7, BGN, COL12A1, COL16A1, COL4A2, COL6A1, COL6A2, COL6A3, COL8A1, DCN, EFEMP1, ELN, F10, F13A1, FBLN1, FBN1, FN1, LAMA4, LGALS3, LOX, LOXL1, LOXL4, LPAR1, LRG1, LUM, MGP, MMP19, NTN1, PLOD2, POSTN, PRELP, SEMA6D, SERPINE2, SERPING1, SERPINH1, TGM1, TGM2, TIMP3, TINAGL1, TNC, TNN, TNNT2, VCAN

Column: Table_1.xlsx-Table_1-Unnamed_2
Genes (26): CCL11, CCL17, CCL2, CCL22, CCL24, CCL3, CCL4, CCL8, CCR1, CCR5, CSF1, CXCL12, CXCL16, CXCL2, CXCL5, CXCR2, CXCR5, IL18, IL19, IL1B, IL1R1, IL24, IL33, IL4R, IL6, TSLP
